Paper: PMC3136151
Gene lists read by software from the paper's tables and supplementary files (Rummagene). Names were converted to human gene symbols, whatever the organism studied; row order is not kept.

Column: MI2011-945123.nxml--Unnamed_0
Genes (5): IL10, IL4, IL1B, IL6, IL13
